Paper: PMC7658400
Gene lists read by software from the paper's tables and supplementary files (Rummagene). Names were converted to human gene symbols, whatever the organism studied; row order is not kept.

Column: Table_2.csv--Supplementary_Table_S2
Caption: Cox analysis on genes within the hub module, and the results are presented in **Supplementary Table S2**  Univariate cox analysis within the hub module  Click here for additional data file
Genes (718): ABCC4 ABI3 ACP5 ACSL5 ADA2 ADAM19 ADAM28 ADAM8 ADAMDEC1 ADAP2 ADGRG5 ADM ADORA3 ADRA2A AIF1 AKNA AKR1B1 ALDOC ALKAL1 ALKAL2 ALOX5AP ANKRD22 ANLN AOAH AOC1 APBA2 APBB1IP APOBEC3D APOBEC3G APOBEC3H APOBR APOL1 APOL2 APOL3 APOL4 APOL6 AQP3 AQP9 ARHGAP25 ARHGAP30 ARHGAP4 ARHGAP45 ARHGAP9 ARHGEF6 ARID5A ARL11 ARL4C ASCL2 ASPHD2 ATP2A3 ATP6V0D2 AURKB B2M BANK1 BATF BATF2 BCL11A BCL2A1 BHLHA15 BIK BIN2 BIRC3 BIRC5 BIRC7 BMP6 BRSK1 BST2 BTK BTN3A1 BTN3A2 BTN3A3 BUB1 C12orf75 C16orf54 C1QA C1QB C1QC C1R C1S C1orf162 C2 C3 C3AR1 C5AR1 C7 CADM3 CALHM6 CARD11 CARD16 CARD9 CASP1 CASP4 CCDC167 CCDC69 CCDC74A CCDC88B CCDC88C CCL18 CCL19 CCL2 CCL23 CCL3 CCL3L3 CCL4 CCL4L1 CCL5 CCL8 CCR1 CCR2 CCR4 CCR5 CCR7 CD14 CD163 CD164L2 CD180 CD2 CD209 CD22 CD247 CD27 CD274 CD28 CD300A CD300C CD300LF CD320 CD37 CD38 CD3D CD3E CD3G CD4 CD40 CD40LG CD48 CD5 CD52 CD53 CD6 CD69 CD7 CD74 CD79A CD79B CD83 CD84 CD86 CD8A CD8B CD96 CDC20 CDCA7 CEACAM21 CEBPA CELF2 CELF4 CENPF CENPM CERKL CERS1 CFB CHIT1 CHST11 CIART CIITA CIMAP1B CITED1 CLEC10A CLEC12A CLEC2B CLEC2D CLEC4A CLEC4E CLEC7A CMKLR1 CORO1A CPEB1 CPNE5 CSF1 CSF1R CSF2RA CSF2RB CST7 CSTA CTLA4 CTSB CTSE CTSS CTSW CX3CR1 CXCL10 CXCL11 CXCL12 CXCL13 CXCL9 CXCR3 CXCR4 CXCR6 CYBB CYP27A1 CYTH4 CYTIP DAPP1 DBI DBP DDX60 DEF6 DENND5B DERL3 DGCR6 DGKA DHRS3 DHX58 DIPK1A DOCK10 DOCK2 DOCK8 DOK2 DOK3 DUSP2 EBI3 ECEL1 EIF4EBP3 ENPP2 EPB41L3 EPSTI1 ETV7 EVI2A EVI2B F13A1 F5 FABP3 FABP5 FAM107B FBLL1 FBP1 FCER1G FCGR1A FCGR2A FCGR2B FCGR3A FCHO1 FCMR FERMT3 FGD2 FGD3 FGL2 FGR FKBP11 FLI1 FMNL1 FMO2 FMO3 FNDC1 FOLR2 FOXP3 FPR1 FPR3 FUOM FUT7 FYB1 GAL3ST4 GALNT6 GATA3 GBP1 GBP2 GBP3 GBP4 GBP5 GCSAM GGCT GGT6 GIMAP2 GIMAP4 GLIPR1 GLIPR2 GLRX GMFG GNAZ GNG2 GOLT1A GPR132 GPR160 GPR171 GPR183 GPR34 GPR68 GPR84 GPSM3 GYPC GZMA GZMB GZMH GZMK GZMM HAPLN3 HAVCR2 HCK HCLS1 HCST HENMT1 HERC5 HERC6 HERPUD1 HHATL HK3 HLA-DOB HMOX1 HNMT HOPX HPN HS3ST2 HSD11B1 HSD17B14 HSH2D HTR2B HTRA4 ICAM3 ICOS IDO1 IFFO1 IFI16 IFI27 IFI44 IFI44L IFI6 IFIT1 IFIT2 IFIT3 IFITM1 IFITM3 IGFLR1 IGLL5 IGSF21 IGSF6 IKZF1 IKZF3 IL10RA IL12RB1 IL16 IL18 IL18BP IL1B IL21R IL24 IL27RA IL2RA IL2RB IL2RG IL32 IL33 IL4I1 IL6R IL7R INPP5D IQGAP3 IRAG2 IRF1 IRF4 IRF5 IRF7 IRF8 ISG15 ISG20 ITGA4 ITGAL ITGAM ITGAX ITGB2 ITGB7 ITK JAK3 JAML JCHAIN JSRP1 KCNK6 KIF20A KIF5A KIFC1 KLHDC7B KLHL30 KLHL6 KLRB1 LAG3 LAIR1 LAMP3 LAPTM5 LAT2 LCK LCN12 LCP1 LCP2 LFNG LGALS2 LGALS3BP LGALS9 LILRB2 LILRB4 LIMD2 LMNB1 LRRC25 LSP1 LST1 LTB LTF LY86 LY96 LYL1 LYPD1 LYZ MAG MAN1A1 MANEAL MAP1LC3C MAP3K14 MAP3K8 MAP4K1 MARCKS MARCO MATK MCOLN2 MCUB MELK MEOX1 MFNG MICAL1 MICB MILR1 MKI67 MMP12 MNDA MOXD1 MPEG1 MRC1 MS4A1 MS4A4A MS4A6A MS4A7 MSC MSR1 MTHFD2 MX1 MX2 MYBL2 MYBPC2 MYCL MYO1F MYO7A MZB1 NABP1 NCF1 NCF2 NCF4 NCKAP1L NFAM1 NFATC1 NFATC4 NFKBIE NHS NKG7 NLRC5 NPL NR1D1 NRK NTN4 NUGGC NUSAP1 NXPE3 OAS1 OAS2 OAS3 OASL OLR1 OSCAR OTULINL OXER1 P2RX7 P2RY10 P2RY12 P2RY13 P2RY8 PADI2 PAG1 PALM3 PAQR8 PARP15 PARP9 PARVG PBK PCED1B PCSK2 PDCD1 PDCD1LG2 PDE4B PDE6G PHLDA2 PHYH PIGR PIK3AP1 PIK3CD PIK3CG PIK3R5 PILRA PIM1 PIM2 PLA1A PLA2G2D PLA2G2E PLAAT4 PLAC8 PLBD1 PLCB2 PLCL2 PLD4 PLEK PLEKHF1 PLEKHO1 PLTP PON3 POU2AF1 PPP1R16B PPP1R18 PREX1 PRF1 PRKAR2B PRKCB PRTN3 PSG1 PSMB8 PSMB9 PSORS1C1 PSTPIP1 PTAFR PTGDS PTGER2 PTGER4 PTGS1 PTPN22 PTPN7 PTPRC RAB42 RAB7B RAC2 RARRES1 RASAL3 RASGRP1 RASSF2 RBP4 RBP5 RCSD1 RGS1 RGS10 RHOH RIGI RIPOR2 RNASE6 RND1 RPL39L RRM2 RSAD2 RTN1 RTN4R RTN4RL2 RTP4 RUBCNL RUNDC3A RUNX3 S100A1 S100A14 S100A5 S1PR2 S1PR4 SAMD9 SAMD9L SAMHD1 SAMSN1 SASH3 SDS SECTM1 SELL SELPLG SEMA7A SERPINB9 SERPINF2 SERPING1 SFMBT2 SFTPA1 SH2D1A SH2D2A SH2D5 SH3BP1 SHC2 SIGLEC1 SIGLEC10 SIGLEC14 SIGLEC7 SIGLEC8 SIGLEC9 SIRPA SIRPG SIT1 SKAP1 SLA SLA2 SLAMF1 SLAMF6 SLAMF7 SLAMF8 SLC11A1 SLC15A3 SLC17A9 SLC1A3 SLC1A5 SLC22A3 SLC37A2 SLC43A3 SLC7A5 SLC7A7 SLC9A9 SLCO2B1 SLITRK4 SNX10 SNX20 SPAG4 SPAG5 SPI1 SPMIP8 SPN SPP1 SRGN ST6GAL1 STAB1 STAT1 STAT4 STK17A STK17B STMN2 SUSD3 SVOPL TAGAP TAP1 TAPBPL TAS1R3 TASL TBC1D10C TBXAS1 TENT5C THRSP TIGIT TIMD4 TIPE2 TLCD1 TLR1 TLR2 TLR3 TLR4 TLR7 TMC8 TMEM150B TMEM176A TMEM176B TMEM273 TNF TNFAIP3 TNFAIP8 TNFRSF14 TNFRSF17 TNFRSF18 TNFRSF1B TNFRSF4 TNFRSF8 TNFSF10 TNFSF13B TNNI2 TOP2A TOX TOX2 TP53INP1 TPD52L1 TPX2 TRAF1 TRAF3IP3 TRAF5 TREM2 TRIM22 TRIM69 TRPM2 TRPV2 TSPAN33 TSPEAR TTC39C TXNDC5 TYMP TYROBP UBASH3A UBASH3B UBD UBE2C UCN UNC13D UPK3BL1 VAT1L VAV1 VCAM1 VMO1 VPREB3 VSIG4 WARS1 WAS WDFY4 WIPF1 WTIP XAF1 XCL1 XCL2 ZAP70 ZNF683
